Paper: PMC12650606
Source: Rummagene, which extracts columns of genes from supplementary tables. Genes are given as human symbols even where the study used another organism, and not in the table's order.

Column: biomedicines-13-02755.nxml-Table_4-Gene
Genes (7): ALPL BGLAP COL1A1 GAPDH SP7 SPARC SPP1
